Paper: PMC8976023
Gene lists read by software from the paper's tables and supplementary files (Rummagene). Names were converted to human gene symbols, whatever the organism studied; row order is not kept.

Column: 41422_2021_592_MOESM18_ESM.xlsx-Table_S5-Unnamed_1
Caption: to the pEFs (log2-fold change (FC) > 1, FDR < 0.05) (Supplementary information, Table **S5**)  Supplementary information, Table S5
Genes (770): AARD AARS2 ABCC4 ABCE1 ABHD12B ABHD17B ABHD17C ACAT2 ACO1 ACTR5 ACVR2B ADAM8 ADCY3 ADGRV1 ADNP2 AKNA ALPL AMDHD1 ANAPC1 ANKLE1 ANKRD6 AP1M2 APBA2 ARFGEF3 ARHGAP18 ARHGAP26 ARHGAP39 ARHGEF19 ARHGEF26 ARHGEF39 ARID1A ARID3C ARL4A ARL4D ARL5B ARMC7 ARRB2 ARTN ASH2L ASIP ASTN1 ATL2 ATOSA ATP1B2 ATP2A3 ATP5MC2 ATP7B ATPSCKMT ATR BAIAP2L1 BATF3 BCL11B BCL6 BCLAF1 BEND3 BEND4 BFSP1 BICDL1 BIRC5 BOD1L2 BRI3BP BRINP1 BRINP2 BUB1B BUB1B-PAK6 BZW1 C15orf62 C19orf81 C1orf115 C1orf21 C5orf47 C6orf141 C9orf85 CA14 CACNA2D2 CARMIL1 CARS2 CATSPERQ CBFA2T2 CCDC137 CCDC138 CCDC171 CCDC18 CCDC181 CCDC38 CCDC85C CCDC88C CCK CCNB2 CCNF CCNJL CCR4 CCT2 CD24 CD9 CDA CDC16 CDH1 CDT1 CECR2 CELSR3 CEMIP2 CENPE CENPL CENPN CENPU CEP131 CEP295 CEP43 CEP55 CEP57 CER1 CERKL CGN CHAF1B CHCHD4 CHD7 CHGA CHL1 CHTF18 CKS2 CLDN4 CLDN7 CLYBL CMTM7 CNTFR COG3 CORO1A COX5B CPAP CPNE4 CPT1C CRYM CTC1 CXADR CXCR4 CYB5R4 CYC1 DARS2 DAZAP1 DCUN1D4 DDX11 DDX18 DERA DHFR2 DHX15 DHX34 DHX9 DIAPH3 DIS3L2 DNAAF5 DNAH11 DNAI7 DNAJC22 DNAJC27 DNM1L DNMT3A DNMT3B DPH1 DRD2 DRG1 DSG2 DSP DTYMK DUS1L DUSP4 E2F2 E2F5 E2F7 ECT2 EFNA2 EIF3B EIF4A1 EIF4E ELAC2 ELMOD1 ELOVL2 ELOVL6 ELP1 ELP2 EMILIN3 EML2 ENOPH1 ENPP5 EOMES EPB41L4A EPB41L4B EPCAM EPHA7 EPPK1 ERI2 ESPN ESRP1 ETNK2 ETV5 EXOSC2 EZR F2RL1 FABP3 FABP6 FAM131C FAM133B FAM162B FAM169A FAM221A FAM222B FAM3B FANCE FASTKD2 FBRSL1 FCGR3B FGF17 FGF19 FGF8 FGFR1 FIBCD1 FIGNL2 FLAD1 FMNL2 FOXA2 FOXB1 FOXD3 FOXM1 FRAT2 FRMD3 FST FURIN FUT2 FXN FXYD3 FZD5 FZD8 G3BP2 GABRG3 GALNT7 GAP43 GAREM2 GAST GCA GCNT2 GEMIN5 GINS2 GINS4 GMNN GNAO1 GNL3 GNPNAT1 GPAM GPC2 GPD1L GPR63 GPRC5B GRHL2 GSC H1-3 H2AC12 H2AC14 H2AC18 H2AC19 H2AC21 H2AC4 H2AC6 H2BC11 H2BC15 H2BC21 H2BC3 H3-4 H3-7 H3C1 H3C11 H3C2 H3C6 H4C1 H4C16 H4C4 H4C8 HAUS6 HDHD5 HES3 HES5 HESX1 HEXB HFM1 HIC2 HMGB1 HMGB2 HMGCR HNF4G HNRNPA2B1 HNRNPD HNRNPDL HNRNPU HPDL HRC HSPA14 HSPA8 HSPE1 IDH1 IGDCC3 IGLON5 IGSF9 IGSF9B ILKAP IMP4 ING5 IPO11 IQCK IQGAP2 IRF4 ITFG2 ITGA4 ITGAD ITGB4 ITLN1 ITPR3 JPH1 JPH4 KAZALD1 KBTBD6 KBTBD8 KCND2 KCNG3 KCNJ18 KCNJ3 KCNK13 KCNK5 KCTD4 KDF1 KDM8 KIF14 KIF18A KIF20B KIF21B KIF2A KIF2C KIFC2 KLHDC8A KLHL32 KMT2B KNSTRN KRABD3 KRR1 KRT14 KRT18 KRT8 L1TD1 LARP7 LARS1 LBR LDHB LEFTY2 LEKR1 LFNG LIN28A LIN28B LIN9 LINGO1 LOC102724594 LRAT LRBA LRFN1 LRR1 LSR LTA4H LURAP1L LY6E LY6G6F LYRM2 MADCAM1 MAGI1 MAP3K4 MAP7 MARVELD3 MCCC2 MCEE MCM7 MED22 MERTK METRN METTL15 METTL16 METTL3 MEX3A MFAP3L MGAT5B MGME1 MIOS MIPEP MIPOL1 MIX23 MKRN1 MKRN3 MLF1 MMACHC MMS22L MNMIP1 MPHOSPH9 MRPL18 MRPL22 MRPL42 MRPL51 MRPS27 MRTO4 MSH2 MSI1 MST1 MTA3 MTCL3 MTFP1 MYB MYBL2 MYCN MYEF2 MYO5C MYOZ1 MYZAP NANOG NASP NCAPD2 NCAPD3 NCBP2 NCCRP1 NDUFAF4 NECAB2 NECTIN1 NEFM NEK1 NEK2 NELL2 NFASC NFE2L3 NFYB NHERF1 NKAPL NME3 NMNAT3 NNAT NOC3L NOC4L NOD2 NOL9 NOLC1 NOM1 NOP2 NPB NPM2 NPM3 NPTXR NTHL1 NUDCD1 NUFIP1 NUP43 NUP62 NXPH2 OAT ODC1 ODF4 OIP5 OPN5 OTX2 OXT P2RY6 PACSIN1 PADI2 PANK3 PAQR5 PASK PCCA PCDH1 PCDH8 PCK2 PDE3B PDE9A PDSS1 PERP PFAS PGBD5 PGCKA1 PGM2 PHC1 PHF21B PIK3C2B PIM1 PIP4P2 PIP5KL1 PITRM1 PJVK PKN3 PKP3 PLCH1 PLEKHH1 PLPP5 PLS1 PNP PODXL POLA2 POLR3D POLR3G PPAT PPIH PPM1K PPP1CC PPP1R14C PPP1R1A PPP3CC PRDM14 PRDM5 PRDX6 PRKCB PRKDC PRMT3 PROM1 PRPF3 PRRC2A PRSS12 PRSS16 PRSS33 PSD PSIP1 PSORS1C2 PTPRF PTPRR QRSL1 R3HCC1 RAB11FIP1 RAB25 RAB26 RAB27B RAB6B RAB8B RABGGTB RAD54L RAN RANGRF RAPGEF5 RARS1 RAVER2 RBBP8 RBFA RBM25 RBM38 RBM46 RBPMS2 RDH13 RERE RESF1 REXO5 RFC3 RFC4 RGS2 RHBDF2 RHBDL3 RIF1 RIMS2 RIOK1 RIPK4 RIPOR2 RIPPLY3 RNF149 RPAP3 RPF1 RPS15A RRAGD RRP12 RRP15 RRP9 RTN4IP1 RTTN SACK1D SACK1H SALL3 SALL4 SATB1 SCCPDH SCD SCNN1A SCUBE1 SCX SDAD1 SDHAF3 SEC31B SELENOH SEMA4B SEMA4D SEMA5B SEMA6A SEPHS1 SEPTIN3 SERBP1 SFRP5 SFXN4 SFXN5 SGO1 SHF SHISA2 SHISA8 SHISAL1 SHLD2 SHROOM3 SIRT1 SLC15A1 SLC16A1 SLC16A13 SLC17A7 SLC19A1 SLC1A3 SLC24A2 SLC25A29 SLC29A1 SLC2A3 SLC2A4 SLC39A1 SLC3A2 SLC44A4 SLC46A3 SLC7A8 SLIT1 SMARCC1 SMCO4 SMIM2 SMPD2 SNAPC5 SNRPD1 SOCS1 SOD1 SORD SOX11 SOX13 SOX2 SOX21 SP4 SP8 SPATS2 SPC25 SPDL1 SPNS3 SPOCK2 SPON1 SPOUT1 SPR SPX SRF SRM SRRM2 SRSF1 SRSF12 ST14 STARD7 STPG1 STRBP STUM SUPT16H SUPV3L1 SURF2 SURF6 SUSD2 SUV39H2 SV2C SVIP SYT14 SYT17 SYT6 TACC2 TAF1D TBC1D1 TBC1D31 TCF15 TCF7L1 TCOF1 TCP1 TEDC2 TERT TESC TFAP2C TFAP4 TFEC TGFA TGIF2 THEM6 THOC1 THOP1 THUMPD3 TIPIN TJP2 TLCD1 TLL1 TLL2 TMC6 TMC8 TMCC2 TMCO6 TMEM132D TMEM163 TMEM37 TMEM63C TMEM86B TMPRSS2 TNFRSF21 TNFSF11 TNK1 TOX3 TPPP TPSAB1 TRIM28 TRIM3 TRIM36 TRIM37 TRIP13 TRMT1 TRRAP TTC21B TTF1 TVP23A TYW3 TYW5 U2SURP UBE2E3 UBE2S UBE2U UBQLN4 UCP2 UGT8 UMPS UNC5A UPP1 UQCRB UQCRH USP2 USP44 USPL1 UTF1 VAMP1 VIPR1 VMA22 VMO1 VRTN VSNL1 WDR36 WDR75 WDR86 WFDC2 WWC1 XPO1 XPO7 XYLB YARS2 YBX2 YEATS4 ZC3H13 ZDBF2 ZDHHC21 ZFP42 ZGRF1 ZIC2 ZIC5 ZMYM4 ZMYND8 ZNF114 ZNF217 ZNF24 ZNF286A ZNF462 ZNF483 ZNF532 ZNF555 ZNF619 ZNF638 ZNF667 ZSCAN1 ZSCAN21

Column: 41422_2021_592_MOESM17_ESM.xlsx-Table_S4a-Unnamed_1
Caption: that pgEpiSCs clustered closely to E10 epiblast cells (Fig. 4c and Supplementary information, Table **S4a**)  Supplementary information, Table S4
Genes (99): ABL1 ACTA2 ACVR1 ANXA1 ANXA4 ANXA7 B4GALT1 BDH2 BMP2 BMP4 BMP5 BMP7 CASP3 CASP6 CD109 CLDN5 CSTA CTNNB1 DNPH1 EPHA2 EZH2 F11R F2RL1 FGFR2 FGFR3 FGFR4 FOXA1 FRZB FZD5 FZD7 GATA3 GATA4 GATA5 GATA6 GJA1 HAND1 HAPLN2 HESX1 HNF4A HOXA1 HOXA5 HOXB5 HOXD1 ID1 ID2 ID3 IGF1R IRF6 ISL1 JAG1 JAK3 JARID2 KDF1 KLF4 LEF1 MACROH2A1 MEF2C MESP1 MYC MYO1E NANOG NHERF1 NR2F2 NRAS NUMA1 PAX6 PCGF6 PCK2 PIH1D1 PIK3CB PIK3R1 PROM1 PSAP PTCH1 PTK7 RAB25 RIF1 RILPL2 SALL1 SIX1 SMAD3 SMAD5 SOD1 SOX11 SOX9 SPINT2 ST14 STAT5B STC1 TBC1D20 TBX3 TXNIP VIM WNT11 WNT5A WNT5B WNT7A WNT8A ZFP36L1

Column: 41422_2021_592_MOESM15_ESM.xlsx-Table_S2c-Unnamed_1
Caption: specifically expressed genes and a coexpressed gene network (Supplementary information, Fig. S1d and Table **S2**)  Supplementary information, Table S2
Genes (383): ACSL1 ACTA2 ACTL7B ACTN1 ADCY6 ADCY9 ADGRG7 AGMAT AGMO AGT AKNA ALB ALDH3B2 AMPH ANKS4B AP3M2 APOA1 APOA2 APOB APP AQP8 ARFGEF3 ARG1 ARHGAP24 ASCL2 ASPNAT ATG2A AVIL B4GALNT1 BARHL2 BARX2 BCAS1 BDNF BICRA BMP1 BMP2 BMP4 BMP5 BNC1 BSX C1QA C1orf105 C6 CA14 CACNG6 CACNG7 CALD1 CAV1 CAV2 CAV3 CAVIN3 CCN4 CCND1 CD200R1 CD86 CDH11 CDH15 CDH22 CDH23 CDK5R1 CDK5R2 CFAP161 CIDEB CILP CIMIP6 CLDN10 CLDN8 CLPS CMKLR2 CNGA3 COL5A2 COL9A1 CPEB1 CPT1A CRIPTO CRYBB3 CST6 CTXN1 CXCL14 CYP2S1 DAB2 DBX2 DCN DCSTAMP DDIT4 DISP2 DLX3 DNER DPRX DPY19L2 DPYSL2 DRC5 DSC2 EFHD1 ELF3 EN1 EPHB1 ERFL ETNPPL ETS1 ETV1 ETV2 ETV4 FAM111A FASLG FBLN2 FBN2 FBN3 FETUB FEZF2 FFAR4 FGA FGB FGF9 FGG FIGLA FLI1 FLRT2 FLRT3 FMO2 FMO3 FN1 FNDC5 FOXA1 FOXA2 FOXN1 FRAS1 FSD2 FST FYB1 GALC GAS6 GATA2 GATA3 GATA4 GBX1 GCG GCK GDF3 GDNF GFOD1 GJB3 GJD2 GLI1 GOLGA4 GPR151 GPR161 GPRC5B GPX3 GPX6 GPX7 GRIP2 GSDMB GSN HABP2 HAND1 HAND2 HCN4 HELZ2 HLF HNF4A HOXA10 ID3 IFIT5 IFITM3 IFNGR1 IFT57 IGF1 IGFBP2 IL12B IL23A INMT INSL6 IQSEC3 ITGA5 ITGA8 ITIH5 KCNK9 KCTD12 KDR KIF1A KLF17 KLF4 KLF5 KLF9 KRT15 LALBA LAMA1 LAMA4 LAMB1 LEF1 LGR5 LHX2 LHX5 LHX6 LHX8 LIF LIN28B LMO1 LONRF2 LOXL2 LPAR1 LPCAT2 LRAT LRATD2 LRP2 LRRIQ4 LUM LZTS1 MAB21L2 MACROH2A2 MAP3K10 MARCHF11 MCOLN2 MELTF MFAP2 MGAT3 MGP MPPED1 MPST MTTP MYEF2 MYH14 MYO5C MYOG MYT1L NANOG NEFH NEFL NEO1 NES NIBAN1 NID1 NID2 NKX2-2 NLRP8 NOBOX NODAL NOSTRIN NOTCH3 NPAS3 NR1H4 NR5A2 NRG1 NRG3 NRIP3 NRL NRP1 NRP2 NSG1 OTX2 P2RX4 P3H2 PADI4 PAPPA2 PATE1 PAX5 PAX6 PCDH7 PDGFRA PDXK PHF24 PHF7 PHOX2B PIMREG PLA2G10 PLAT PLB1 PLEKHM3 PLG PLIN5 PLOD2 PLPP4 POSTN POU4F1 POU5F1 PPARA PPIC PPP1R36 PPP2R2B PRDM14 PRDM6 PRRX1 PRSS2 PTGES PTGIS PTGS1 PTGS2 PTH2 PTK2B PTN PTPN20 PTPRQ RAB25 RBP2 RBP4 REEP1 REEP5 RHOV RTP1 RUSC2 SCARB1 SCARB2 SCG5 SCIN SCPEP1 SDC2 SDS SEMA6A SERPINA1 SERPINB10 SFRP1 SFRP2 SGCD SIGLEC1 SLC12A8 SLC16A12 SLC1A7 SLC24A1 SLC24A2 SLC24A4 SLC2A5 SLC34A2 SLC36A3 SLC41A1 SLC44A4 SLC6A11 SLC6A19 SLC6A20 SLC6A4 SLC7A4 SLIT2 SMLR1 SMO SNPH SNTN SOD3 SOWAHA SOX15 SOX17 SOX2 SPATA19 SPIC STAT3 TAC4 TACR1 TBXT TCL1B TDRKH TEAD2 TECTB TF TFAP2A TFEB TIMD4 TINAGL1 TM4SF5 TMC3 TMEM178B TMEM79 TMEM92 TP53TG5 TRPM3 TTR UBE2U UCHL1 UNC80 UPB1 USP28 USP43 USP44 VGF VIM VMO1 VXN WNT5A WNT5B YPEL4 ZIC3 ZNF235 ZNF296 ZNF804A ZNF804B
